Paper: PMC10189495 (part 10 of 11)
Source: Rummagene, which extracts columns of genes from supplementary tables. Genes are given as human symbols even where the study used another organism, and not in the table's order.

Column: mmc7.xlsx-HCN1_wk7_1-gene
Caption: at a median FDR of 8.2e-4 (Figures 2A, 2B, S2A, S2B; Tables S5 and **S6**)  Table S6. Genoppi analysis results for the 19 IP-MS experiments that passed QC, related to Figure 2
Genes (1220): AARS1 ABAT ABCA1 ABLIM1 ACAA1 ACADM ACAT1 ACAT2 ACLY ACOT7 ACOT8 ACOX3 ACSL3 ACSL4 ACTA1 ACTB ACTG1 ACTN4 ACTR10 ACTR1A ACTR1B ACTR2 ACTR3 ACVR1B ACVR2A ADAM10 ADCY8 ADD1 ADD2 ADD3 ADGRL1 ADGRL2 ADGRL3 ADH5 AFDN AFG3L2 AGAP1 AGAP3 AGPS AHCY AHSA1 AJM1 AK1 AKAP12 AKAP5 AKAP9 AKR1A1 AKR1B1 AKR1C1 ALB ALCAM ALDH18A1 ALDOA ALDOB ALDOC ALK ANK2 ANK3 ANO2 ANXA2 ANXA5 AP2A1 AP2A2 AP2B1 AP2M1 AP2S1 AP3B1 AP3B2 AP3D1 APC2 APLP1 APLP2 APP ARAP1 ARF1 ARF4 ARF6 ARG1 ARGLU1 ARHGAP1 ARHGAP39 ARHGDIA ARID3A ARID3B ARL3 ARL6IP5 ARL8A ARL8B ARPC1A ARPC2 ARPC3 ARPC4 ARPC5 ARPC5L ASIC1 ASTN1 ATAD3A ATAT1 ATIC ATL1 ATP1A1 ATP1A3 ATP1B1 ATP1B3 ATP2A2 ATP2B1 ATP2B2 ATP2B3 ATP2B4 ATP2C1 ATP5F1A ATP5F1B ATP5F1C ATP5F1D ATP5IF1 ATP5MF ATP5PD ATP5PO ATP6V0A1 ATP6V0D1 ATP6V1A ATP6V1B2 ATP6V1E1 ATP6V1G2 ATP6V1H ATP8A1 ATP8A2 ATP9A BANF1 BASP1 BMPR2 BNC2 BRINP3 BRSK1 BTBD10 BTF3L4 BTN2A1 C12orf57 C19orf53 C1QBP C3 CACNA1E CACNA2D1 CACNB1 CACNB3 CADM1 CADM3 CALM1 CALML5 CALR CAMK2A CAMK2B CAMK2D CAMK2G CAMKV CAMSAP3 CAND1 CANX CAP1 CAPN5 CAPRIN1 CAPZA1 CAPZA2 CAPZB CARMIL3 CASK CAT CBARP CCP110 CCT2 CCT3 CCT4 CCT5 CCT6A CCT7 CCT8 CD200 CD47 CD81 CDC42 CDC42BPB CDC42BPG CDC50A CDC5L CDH2 CELSR3 CENPV CEP131 CEP135 CEP170 CEP97 CFL1 CFL2 CHCHD3 CHCHD6 CHMP1A CHMP2A CHMP2B CHMP3 CHMP4B CKAP4 CKAP5 CKB CKMT1A CLASP1 CLASP2 CLIC1 CLIP1 CLIP2 CLIP4 CLSTN3 CLTA CLTB CLTC CMAS CMIP CNDP2 CNNM4 CNP CNRIP1 CNTF CNTN1 CNTNAP1 CNTNAP5 COPS4 CORO1A CORO1C CORO2A CORO2B CRABP1 CRIP2 CRMP1 CS CSNK2A1 CTBP1 CTNNA2 CTNNB1 CTNNBL1 CTNND1 CTNND2 CTSD CTTN CWC15 CXADR CYC1 CYFIP2 DAAM1 DBN1 DBT DCD DCLK1 DCLK2 DCTN1 DCTN2 DCTN3 DCTN4 DCTN5 DCX DCXR DDAH2 DDOST DDX1 DDX3X DECR2 DHX30 DHX9 DISP2 DLAT DLG4 DLG5 DLST DNAJA1 DNAJA2 DNER DNM1 DNM1L DNM3 DOCK6 DOCK7 DPYSL2 DPYSL3 DPYSL4 DPYSL5 DSG1 DSP DST DSTN DYNC1H1 DYNC1I2 DYNC1LI1 DYNC1LI2 DYNLL1 DYNLL2 DYNLRB1 DYNLT1 ECEL1 ECH1 ECHS1 EDIL3 EEF1A1 EEF1A2 EEF1G EEF2 EHD1 EHD3 EIF2S1 EIF2S2 EIF2S3 EIF4A1 EIF4A2 EIF5A ELAVL1 ELAVL2 ELAVL3 ELAVL4 ELOB ELOC EMD ENAH ENO1 ENO2 ENY2 EPB41 EPB41L1 EPB41L3 EPB41L5 EPHA3 EPHA4 EPHA5 EPHA6 EPHA7 EPHB1 EPHB2 EPHB3 EPRS1 EPS15L1 ERC1 ERC2 ERH ERP29 ESD ETFA EWSR1 EZR FABP5 FAM167A FAM171A1 FAM171A2 FAM89A FAM89B FARP1 FARSA FASN FAU FBXO41 FBXW11 FCF1 FDPS FICD FKBP4 FLG2 FLII FLOT1 FLOT2 FMNL2 FMR1 FN3K FRY FRYL FSCN1 FSD1 FXR1 FXR2 FYN G3BP2 GAB2 GABARAPL2 GABRA3 GAP43 GAPDH GAPDHS GDAP1 GDAP1L1 GDI1 GDI2 GGH GIT1 GIT2 GLO1 GLRX3 GNA13 GNAI1 GNAI2 GNAI3 GNAL GNAO1 GNAQ GNAS GNAZ GNB1 GNB2 GNG2 GNL3 GOLGA3 GOLGA7 GPC2 GPHN GPI GPRIN1 GRB2 GRIP1 GRN GSK3B GSN GSTP1 GTF2B GTF2I GTPBP4 H1-0 H1-10 H1-3 H1-4 H1-5 H2AC4 H2AX H2AZ1 H2BC15 H3-4 H4C1 HACD3 HADHA HCN1 HCN2 HCN3 HCN4 HERC2 HGS HIP1 HIP1R HK1 HLA-A HLA-C HNRNPA1 HNRNPA2B1 HNRNPC HNRNPD HNRNPF HNRNPH1 HNRNPH2 HNRNPH3 HNRNPK HNRNPL HNRNPM HNRNPR HNRNPU HNRNPUL1 HP1BP3 HPX HRAS HS6ST1 HS6ST2 HSD17B10 HSD17B12 HSD17B4 HSP90AA1 HSP90AB1 HSP90B1 HSPA12A HSPA4 HSPA5 HSPA8 HSPA9 HSPD1 HSPE1 HSPE1-MOB4 HSPH1 HUWE1 HYOU1 IDH1 IDH2 IGF1R IGF2BP1 IGF2BP2 IGF2BP3 IGFBP5 IGSF3 IGSF8 IL1RAP IL6ST ILF2 ILF3 IMMT INA IPO5 IQSEC1 IQSEC2 IRGQ ISLR2 IST1 ITFG1 ITM2B ITM2C ITSN2 JAK1 JAKMIP1 JAKMIP2 JAKMIP3 JUP KARS1 KCTD7 KCTD8 KHDRBS1 KIAA1549 KIDINS220 KIF21A KIF21B KIF2A KIF5A KIF5B KIF5C KIRREL3 KLHL26 KPNB1 KPRP KRAS KRT1 KRT10 KRT14 KRT16 KRT17 KRT19 KRT2 KRT222 KRT5 KRT6A KRT77 KRT78 KRT8 KRT9 L1CAM LACTB LDHA LDHB LDLR LETMD1 LIFR LIG3 LIN7A LIN7C LONP2 LRBA LRCH4 LRP1 LRP3 LRPPRC LRRC47 LRRC59 LRRFIP2 LRRN3 LSAMP LSS LY6H LYAR LZTS1 MACF1 MACO1 MAGI3 MAP1A MAP1B MAP1LC3A MAP1LC3B MAP1S MAP2 MAP2K2 MAP4 MAP4K4 MAP6 MAP7 MAP7D1 MAPK8 MAPK8IP3 MAPRE1 MAPRE2 MAPRE3 MAPT MARCKS MARCKSL1 MARK1 MARK2 MARK3 MATR3 MCCC1 MCCC2 MCTS1 MCU MDH1 MDH2 MDK MFF MIA3 MIB1 MICOS13 MICU1 MICU3 MINK1 MIPOL1 MMP15 MMS19 MOAP1 MPG MRPL14 MRPL22 MRPL33 MRPS12 MT-CO2 MTCH2 MTCL2 MTCL3 MTFR1L MTMR2 MTUS2 MTX2 MVB12B MVK MVP MYCBP2 MYEF2 MYH10 MYH14 MYH9 MYL12A MYL6 MYO1B MYO1C MYO5A MYO5C NACA NAP1L4 NAPA NAPB NARS1 NAV1 NBEA NCAM1 NCAM2 NCKAP1 NCS1 NDRG4 NECAP1 NEDD4L NEFH NEFL NEFM NEO1 NES NEURL4 NF1 NF2 NGFR NHERF2 NIPSNAP1 NIPSNAP2 NLGN2 NLGN3 NLGN4X NME1-NME2 NMT1 NNT NONO NOP16 NPDC1 NPEPPS NPM1 NPTN NRP1 NRSN2 NRXN2 NSDHL NSF NSG1 NSG2 NTRK2 NUCLEOLIN NUDC NUDT21 NUMA1 NUMBL OAT OCIAD1 OGA OGT OLA1 OPA1 OSBPL3 OSBPL6 OTUB1 OXCT1 OXSR1 P2RX3 P4HB PABPC1 PABPC4 PAFAH1B1 PAFAH1B2 PAFAH1B3 PAK5 PALM PARK7 PARP1 PCBP1 PCBP2 PCDH1 PCDH17 PCDH18 PCDHA1 PCDHA2 PCDHA4 PCDHAC2 PCDHB10 PCDHB14 PCDHB15 PCDHB3 PCDHB5 PCDHB8 PCDHGA3 PCDHGA6 PCDHGB1 PCDHGB4 PCDHGB6 PCDHGC4 PCLO PCM1 PCMT1 PCNT PDCD6IP PDE4DIP PDGFD PDHB PDIA3 PDIA6 PEA15 PEBP1 PEX13 PEX5 PEX5L PFDN5 PFKL PFKM PFKP PFN1 PFN2 PGAM1 PGAM5 PGD PGK1 PGM2L1 PGRMC1 PHB1 PHB2 PHF6 PIN1 PIP4P1 PITPNC1 PKM PLCB1 PLCB3 PLCB4 PLCXD2 PLD3 PLEC PLEKHA5 PLEKHA6 PLEKHO1 PLPPR3 PLXNA1 PLXNA2 PLXNA3 PLXNA4 PNMA2 PNMA8A PNPLA8 PODXL PON1 POTEF POTEJ PPFIA3 PPIA PPIB PPIG PPP1CA PPP1CB PPP1CC PPP1R9A PPP1R9B PPP2CA PPP2R1A PPP2R2A PPP2R5D PPP2R5E PPP3CA PRDX1 PRDX2 PRDX3 PRDX5 PRDX6 PREP PRICKLE2 PRKACA PRKACB PRKAG1 PRKAR1A PRKAR2A PRKAR2B PRKCE PRKDC PRKRA PRP4K PRPH PRRT2 PRSS1 PRUNE2 PSAP PSMC3 PSMC5 PSMC6 PSMD11 PSMD12 PSMD2 PSMD3 PTGES3 PTK7 PTN PTPN1 PTPRA PTPRD PTPRF PTPRG PTPRO PTPRS PURA PURG PYGB PYGL RAB10 RAB11B RAB14 RAB18 RAB1A RAB1B RAB21 RAB2A RAB2B RAB33A RAB33B RAB35 RAB3A RAB3B RAB3C RAB3IP RAB4A RAB4B RAB5A RAB5B RAB5C RAB6A RAB6B RAB7A RAB8B RAC1 RAC3 RAE1 RALA RALBP1 RAN RANBP6 RAP1A RAP1GDS1 RAP2C RAPGEF4 RARS1 RBFA RBM39 RBMX RBP1 RCN2 RDX REEP1 REPS1 RET RHEB RHOA RHOB RHOC RIMS1 RIMS2 RMDN3 RNF150 RNH1 ROBO1 RPL10 RPL10A RPL11 RPL12 RPL13 RPL13A RPL14 RPL15 RPL17 RPL18 RPL18A RPL19 RPL21 RPL22 RPL23 RPL23A RPL24 RPL26 RPL27 RPL27A RPL28 RPL29 RPL3 RPL30 RPL31 RPL32 RPL34 RPL35 RPL35A RPL36 RPL36A RPL36AL RPL37A RPL38 RPL4 RPL5 RPL6 RPL7 RPL7A RPL8 RPL9 RPLP0 RPLP1 RPLP2 RPN2 RPS10 RPS11 RPS12 RPS13 RPS14 RPS15 RPS15A RPS16 RPS17 RPS18 RPS19 RPS2 RPS20 RPS23 RPS24 RPS25 RPS26 RPS27A RPS28 RPS29 RPS3 RPS3A RPS4X RPS4Y1 RPS5 RPS6 RPS7 RPS8 RPS9 RPSA2 RRP12 RSPO2 RTN1 RTN3 RTN4 RUFY3 RUVBL1 RUVBL2 RYR3 S100A9 SAMM50 SAR1A SCCPDH SCG2 SCN2A SCN3A SCN8A SCN9A SCP2 SCRN1 SDCBP SDK1 SEC13 SEC16A SEC22B SEC31A SEMA4C SEMG1 SEMG2 SERINC1 SFPQ SFRP1 SFXN1 SFXN3 SGCE SH3GLB1 SHISA6 SHTN1 SKP1 SLC17A6 SLC18A3 SLC25A1 SLC25A11 SLC25A12 SLC25A13 SLC25A22 SLC25A25 SLC25A3 SLC25A4 SLC25A5 SLC25A6 SLC2A14 SLC3A2 SLC43A2 SLC4A10 SLC4A7 SLC4A8 SLIT1 SLIT2 SLITRK3 SLITRK4 SMAP2 SMOC2 SMPD3 SNAP25 SNAP91 SNCG SNPH SNX12 SOD1 SON SORBS1 SORBS2 SPHKAP SPINT2 SPRY4 SPTAN1 SPTBN1 SPTBN2 SRC SRCIN1 SRGAP2 SRI SRP14 SRP9 SRPK2 SRRM2 ST13 ST7 STAU1 STAU2 STIP1 STMN1 STMN2 STOML2 STON2 STRAP STUB1 STX12 STX1A STX1B STX7 STXBP1 SUCLA2 SUGP2 SUGT1 SULF2 SV2A SVIL SYBU SYN1 SYN3 SYNCRIP SYNE1 SYNGAP1 SYNGR3 SYNM SYP SYT1 SYT11 SYT13 SYT2 SYT4 SYT5 SYT7 TAC1 TAGLN3 TANC2 TAOK1 TAOK2 TBC1D10B TBCB TCOF1 TCP1 TENM1 TENM3 TENM4 TFAM TFG TGFBR1 TIMM50 TJP1 TKT TLN2 TMA16 TMCC1 TMCC2 TMCC3 TMED10 TMEFF1 TMEFF2 TMEM132A TMEM97 TMOD1 TMOD2 TMOD3 TMSB10 TMSB4X TNIK TNPO2 TOLLIP TOM1 TOP1 TPBGL TPI1 TPM1 TPM3 TPM4 TPT1 TRAPPC14 TRAPPC5 TRIM2 TRIM21 TRIM28 TRIM3 TRIM71 TRIO TRMT10C TSG101 TSR1 TTYH3 TUBA1A TUBA4A TUBB TUBB2A TUBB2B TUBB3 TUBB4A TUBB4B TUBB6 TUFM TXN TYRO3 UBA1 UBE2M UBE2N UBE4A UBR4 UBTF UCHL1 ULBP3 UNC5C USO1 USP27X USP5 USP9X VAMP2 VANGL2 VAPA VAPB VAT1 VAT1L VCL VCP VDAC1 VDAC2 VDAC3 VGF VIM VPS33B VPS35 VPS4A WBP11 WDR1 WDR37 WDR47 WNK2 WWP2 XKR7 XPNPEP1 XPR1 XRCC1 XRCC5 XRCC6 YBX1 YME1L1 YWHAB YWHAE YWHAG YWHAH YWHAQ YWHAZ ZC2HC1A ZCCHC17 ZCCHC3 ZNF593

Column: mmc7.xlsx-HCN1_wk7_2-gene
Caption: at a median FDR of 8.2e-4 (Figures 2A, 2B, S2A, S2B; Tables S5 and **S6**)  Table S6. Genoppi analysis results for the 19 IP-MS experiments that passed QC, related to Figure 2
Genes (434): ABAT ABLIM1 ACOT7 ACTA1 ACTB ACTBL2 ACTG1 ACTN4 ACTR1A ACTR2 ACTR3 ACVR1B ADD1 ADD2 ADD3 AFG3L2 AGAP1 ALB ALDH18A1 ALDOA ANK1 ANK2 ANXA2 AP2B1 AP2M1 AP3B2 AP3D1 AP3M1 APLP2 APP ARG1 ARID3B ARPC1A ARPC2 ARPC3 ARPC4 ARPC5 ASTN1 ATAT1 ATP1A3 ATP1B1 ATP2B1 ATP5F1A ATP5F1B ATP5F1C ATP5PO ATP6V0A1 ATP6V1A ATP6V1B2 AZGP1 BASP1 C1QBP C3 CACNA2D1 CALM1 CALML5 CAMK2A CAMK2B CAMK2D CAMK2G CAMKV CAPZA1 CAPZA2 CAPZB CASP14 CAT CCT6A CDC42BPB CEP170 CFL1 CHMP2A CHMP3 CHMP4B CHMP5 CKB CLASP1 CLASP2 CLIP2 CLTC CMAS CNTN1 CNTNAP1 CORO1C CORO2A CORO2B CRIP2 CRMP1 CTNNA2 CTNNB1 CTSD CTTN CYFIP2 DAPK1 DBN1 DCD DCLK1 DCTN2 DCX DNER DOCK7 DPYSL2 DPYSL3 DPYSL4 DPYSL5 DSG1 DSP DST DSTN DYNC1H1 ECEL1 EDIL3 EFHD2 EIF2S1 ENO1 ENO2 EPB41 EPB41L3 EPB41L5 EPHA4 EPHA5 ERC1 FAM171A2 FAM89B FARP1 FASN FAU FGF13 FLG2 FLII FMNL2 FRYL FSCN1 FSD1 GABARAPL2 GAP43 GAPDH GDI2 GNAI1 GNAI2 GNAI3 GNAO1 GNAQ GNB1 GNB2 GPI GRB2 GSN GTF2I H1-10 H1-4 H2AC4 H2BC15 HAL HCN1 HCN2 HCN3 HCN4 HIP1R HK1 HLA-C HNRNPC HSBP1 HSP90AA1 HSP90AB1 HSPA12A HSPA5 HSPA8 HSPA9 HSPD1 HSPE1 IDH1 IGF2BP1 IGF2BP2 IGSF3 IL1RAP INA ISLR2 ITM2B ITM2C JAK1 JAKMIP1 JAKMIP2 JUP KIDINS220 KIF2A KIF5C KRAS KRT1 KRT10 KRT14 KRT16 KRT17 KRT18 KRT19 KRT2 KRT5 KRT6A KRT72 KRT77 KRT78 KRT79 KRT8 KRT80 KRT9 L1CAM LDHA LGALS7 LIFR LRCH4 LRRC59 LRRFIP2 MACF1 MAP1A MAP1B MAP2 MAP6 MAP7 MAP7D1 MAPK8IP3 MAPT MARCKS MARK1 MARK2 MCCC2 MDH2 MPG MRPL14 MRPL15 MRPL33 MRPS12 MTCL3 MTUS2 MYH10 MYH9 MYL12B MYL6 MYL6B MYO18A MYO1B MYO1C MYO5A NCAM1 NEFH NEFL NEFM NES NOP16 NRP1 NSG1 NSG2 NTRK2 OSBPL6 PAFAH1B3 PALM PCDH18 PCDH8 PCDHA12 PCDHA2 PCDHA4 PCDHB10 PCDHB16 PCDHB2 PCDHB3 PCDHGB4 PCDHGB6 PCDHGC4 PCM1 PCMT1 PDIA3 PEX5L PFKM PFN1 PFN2 PGAM4 PGK1 PHB1 PIP PKM PLCB1 PLD3 PLEC PLPPR3 PLXNA4 POTEF PPIA PPP1CC PPP1R9A PPP1R9B PPP2R1A PRDX1 PRDX2 PRDX3 PRDX5 PRKACB PRKAR1A PRKRA PRPH PTN PTPRA PTPRF PTPRS PYGB RAB10 RAB14 RAB1A RAB2A RAB3A RAB5B RAB5C RAB6A RAB7A RABL6 RAI14 RALA RAP1A RBM39 RPL10 RPL10A RPL11 RPL12 RPL13 RPL17 RPL18 RPL22 RPL23 RPL23A RPL24 RPL26 RPL27A RPL31 RPL35 RPL37A RPL38 RPL4 RPL7 RPL8 RPL9 RPLP0 RPLP1 RPLP2 RPS10 RPS11 RPS13 RPS14 RPS15 RPS15A RPS16 RPS17 RPS18 RPS19 RPS2 RPS20 RPS23 RPS24 RPS25 RPS26 RPS27A RPS28 RPS29 RPS3 RPS3A RPS4X RPS5 RPS6 RPS7 RPS8 RPS9 RUFY3 S100A9 SCN9A SERPINB12 SFRP1 SLC25A4 SLC25A5 SLC25A6 SLC2A14 SNAP91 SNCG SPTAN1 SPTBN1 SPTBN2 SRCIN1 STMN1 STX1B STXBP1 SYNM SYT1 SYT11 SYT5 TBC1D10B TFAM TFG THSD7A TMA16 TMCC1 TMEM132A TMOD1 TMOD2 TNIK TOP1 TPM1 TPM3 TPM4 TRIM21 TSR1 TUBA1A TUBA1B TUBB TUBB2A TUBB2B TUBB3 TUBB4A TUBB4B TUFM UBA1 UCHL1 USP27X VAMP2 VAT1 VAT1L VGF VIM VPS4A VTA1 WDR47 XPR1 YME1L1 YWHAB YWHAE YWHAG YWHAH YWHAQ YWHAZ ZC2HC1A

Column: mmc7.xlsx-SYNGAP1_wk2-gene
Caption: at a median FDR of 8.2e-4 (Figures 2A, 2B, S2A, S2B; Tables S5 and **S6**)  Table S6. Genoppi analysis results for the 19 IP-MS experiments that passed QC, related to Figure 2
Genes (561): ABLIM1 ACLY ACOT7 ACTA1 ACTB ACTBL2 ACTG1 ACTN4 ACTR1A ACTR2 ACTR3 ADD1 ADD2 AFAP1 AGAP1 AKAP12 ALB ALDOA ANK2 ANXA2 AP2A1 AP2A2 AP2B1 AP2M1 AP3B2 AP3D1 AP3M1 AP3S1 ARGLU1 ARHGAP21 ARHGEF7 ARPC1A ARPC2 ARPC3 ARPC4 ARPC5 ARPC5L ATAD3B ATF7IP ATP1A2 ATP1A3 ATP1B1 ATP5F1A ATP5F1B ATP5F1C ATP5MF ATP5PB ATP5PO ATP6V0A1 ATP6V0D1 ATP6V1A ATP6V1B2 ATP6V1C1 ATP6V1D ATP6V1E1 ATP6V1G2 BAIAP2 BANF1 BASP1 C1orf35 CACNA2D1 CALM1 CAMKV CANX CAPZA1 CAPZA2 CAPZB CCNY CCT2 CCT3 CCT4 CCT5 CCT6A CCT7 CCT8 CD59 CDC5L CDH2 CENPV CEP170 CFL1 CHD3 CHERP CHMP1A CHMP4B CKAP4 CKB CLASP1 CLASP2 CLTA CLTB CLTC CMAS CNTFR CNTN1 CNTNAP1 CORO1C CORO2A CORO2B COTL1 CRABP1 CRACD CRMP1 CSNK1G3 CTNNA2 CTNNB1 CTNND1 CTNND2 CTTN CYFIP2 CYLD DAPK1 DBN1 DCAF7 DCD DCLK1 DCX DDX17 DDX23 DDX41 DDX56 DHX15 DHX9 DMTN DOCK7 DPYSL2 DPYSL3 DPYSL4 DPYSL5 DST DSTN DYNC1H1 DYNC1LI1 DYNLL1 DYNLL2 EDIL3 EEF1G EEF2 EFHD2 EFTUD2 EIF1AX EIF4A2 ELAVL2 ELAVL3 ELAVL4 ELOB ENAH EPB41 EPB41L1 EPB41L3 EPB41L5 ERC2 ERH ERLIN2 FARP1 FASN FAU FLII FLOT1 FLOT2 FMNL2 FMR1 FRG1 FSCN1 FYN GABARAPL2 GAP43 GAPDH GFRA1 GFRA2 GIT1 GLIPR2 GNA11 GNAI1 GNAI2 GNAI3 GNAO1 GNAS GNAZ GNB1 GNB2 GNG2 GNL2 GNL3 GPC2 GPHN GPRIN1 GRB2 GRIP1 GRN GSK3B GSN GTPBP4 H1-0 H1-10 H1-3 H1-5 H2AC4 H2AC7 H2AX H2AZ1 H2BC15 H3-4 H4C1 HADHA HK1 HNRNPA0 HNRNPA1 HNRNPA2B1 HNRNPA3 HNRNPC HNRNPD HNRNPH1 HNRNPH3 HNRNPK HNRNPL HNRNPM HNRNPU HP1BP3 HSP90AA1 HSP90AB1 HSP90B1 HSPA12A HSPA4 HSPA5 HSPA8 HSPA9 HSPD1 IGF2BP1 IGF2BP2 IGF2BP3 IGLL5 ILF2 ILF3 INA ISL1 ISL2 JUP KCTD16 KHDRBS1 KIF21B KIF2A KIF5C KRAS KRT1 KRT10 KRT14 KRT16 KRT18 KRT19 KRT2 KRT31 KRT5 KRT6B KRT77 KRT8 KRT9 L1CAM LDB1 LDHB LEMD2 LIG3 LIMA1 LIMCH1 LIN7A LRRC59 LRRFIP2 LSAMP LUC7L2 LZTS1 MACF1 MAP1A MAP1B MAP1LC3B MAP2 MAP4 MAP4K4 MAP6 MAP7 MAP7D1 MAPK8IP1 MAPK8IP3 MAPRE1 MAPRE2 MAPT MARCKS MARK1 MARK2 MATR3 MDK MPG MPRIP MRPS12 MTCL3 MYH10 MYH2 MYH9 MYL12B MYL6 MYL6B MYO18A MYO1B MYO1C MYO5A NAT10 NAV1 NCAM1 NCOA5 NEFL NEFM NES NONO NOP16 NPM1 NUCLEOLIN PABPC1 PAFAH1B3 PAICS PAK1IP1 PAK5 PALM PALM2AKAP2 PARP1 PCBP1 PCBP2 PCMT1 PELP1 PES1 PFN1 PFN2 PHB1 PHB2 PHF6 PKHD1 PKM PLD3 PLEC PLEKHA5 PLEKHA6 PLEKHO1 POM121C POTEF POTEI POTEJ PPFIBP1 PPIA PPIG PPP1CA PPP1CB PPP1CC PPP1R12A PPP1R18 PPP1R9A PPP1R9B PPP2R1A PRCC PRDX1 PRDX2 PRDX5 PRMT1 PRMT5 PRP4K PRPF19 PRPF4 PRPF40A PRPF6 PRPF8 PRPH PRSS1 PTN RAB10 RAB4B RAB6A RABL6 RAC1 RAI14 RALA RALY RBIS RBM17 RBM25 RBM39 RBMX RBMXL1 RFTN1 RHOQ RIMS2 RP9 RPL10 RPL10A RPL11 RPL12 RPL13 RPL15 RPL17 RPL18A RPL21 RPL22 RPL23 RPL23A RPL24 RPL26 RPL27 RPL27A RPL28 RPL29 RPL3 RPL30 RPL31 RPL32 RPL34 RPL35 RPL36A RPL37A RPL38 RPL4 RPL5 RPL6 RPL7 RPL7A RPL8 RPL9 RPLP0 RPLP2 RPN1 RPS10 RPS11 RPS12 RPS13 RPS14 RPS15 RPS15A RPS16 RPS17 RPS18 RPS19 RPS2 RPS20 RPS23 RPS24 RPS25 RPS26 RPS27A RPS27L RPS28 RPS29 RPS3 RPS3A RPS4X RPS4Y1 RPS5 RPS6 RPS7 RPS8 RPS9 RPSA RRP12 RTN4 RTN4RL2 S100A9 SAFB SAFB2 SCYL2 SEC16A SETDB1 SF3A1 SF3A3 SF3B1 SF3B2 SF3B3 SF3B4 SFPQ SFRP1 SGPL1 SH3BGRL2 SIPA1L2 SLC25A3 SLC25A4 SLC25A5 SLC25A6 SNRNP200 SNRPA1 SNRPB SNRPD2 SON SORBS1 SORBS2 SPECC1L SPTAN1 SPTBN1 SPTBN2 SPTBN4 SRCIN1 SREK1 SRP14 SRP9 SRRM1 SRRM2 SRSF3 SSBP1 SSBP3 SSH1 SVIL SYNGAP1 SYT1 TAGLN2 TAGLN3 TBC1D10B TCOF1 TCP1 THRAP3 THY1 TMA16 TMEFF1 TMOD1 TMOD2 TMOD3 TMPO TOP1 TPM1 TPM3 TPM4 TRA2B TRIM3 TRIOBP TSR1 TUBA1A TUBA1B TUBA4A TUBB TUBB2A TUBB2B TUBB3 TUBB4B TUFM TXN U2SURP UBA1 UCHL1 URB1 VAT1 VCP VDAC2 VIM WBP11 WDR1 WDR47 XRCC5 XRCC6 YES1 YTHDC1 YWHAB YWHAE YWHAG YWHAH YWHAQ YWHAZ ZC2HC1A ZCCHC17 ZNF593 ZNF706

Column: mmc7.xlsx-SYNGAP1_wk3-gene
Caption: at a median FDR of 8.2e-4 (Figures 2A, 2B, S2A, S2B; Tables S5 and **S6**)  Table S6. Genoppi analysis results for the 19 IP-MS experiments that passed QC, related to Figure 2
Genes (510): ACTB ACTC1 ACTG1 ADD1 AGAP1 ANK2 ANXA2 AP2A1 AP2A2 AP2B1 AP2M1 AP2S1 AP3B2 AP3D1 AP3M1 AP3S1 ARF1 ARGLU1 ARL14EP ASF1A ATAT1 ATF7IP ATP1A3 ATP1B1 ATP5F1A ATP5F1B ATP5F1C ATP5PO ATP6AP1 ATP6V0A1 ATP6V0C ATP6V0D1 ATP6V1A ATP6V1B2 ATP6V1C1 ATP6V1D ATP6V1E1 ATP6V1F ATP6V1G1 ATP6V1G2 BAIAP2 BANF1 BASP1 BCAS2 BCLAF1 BTBD2 CACNA2D1 CALM1 CAMK2G CAMKV CAPZA1 CAPZA2 CAPZB CCDC124 CCT2 CDC5L CDK11B CDK12 CENPV CEP170 CFL1 CHD4 CHERP CHMP1A CHMP4B CHTOP CKAP4 CKB CLASP1 CLASP2 CLTC CMAS CNTN1 CNTNAP1 COA5 CORO2B CRABP1 CRBN CRMP1 CTNNA2 CTNNB1 CTNND2 CYLD DBN1 DCD DCLK1 DCLK2 DCX DDX3X DDX41 DDX56 DHX15 DHX9 DNAJC9 DPYSL2 DPYSL3 DYNC1H1 EDIL3 EFTUD2 EIF1AX EIF2S3 EIF4A3 ELAVL2 ELAVL3 ELAVL4 ELOC ELOF1 EMD ENAH ENO1 EPB41 EPB41L3 EPB41L5 ERH ERLIN2 FAAP100 FARP1 FAU FGF13 FLG2 FLOT1 FLOT2 FMNL2 FRG1 FSCN1 FTSJ3 FXR1 FXR2 G3BP2 GAP43 GAPDH GDI1 GFRA2 GGA3 GNAI1 GNAI3 GNAO1 GNAS GNB1 GNL2 GNL3 GOLGA3 GPC2 GPHN GRB2 GRIP1 GRN GSK3B GTF2B GTPBP4 H1-0 H1-10 H1-2 H1-3 H1-4 H1-5 H2AJ H2AX H2AZ1 H2BC15 H3-3A H4C1 HNRNPA0 HNRNPA1 HNRNPA2B1 HNRNPA3 HNRNPC HNRNPD HNRNPDL HNRNPF HNRNPH1 HNRNPH2 HNRNPK HNRNPL HNRNPM HNRNPR HNRNPU HP1BP3 HSP90AA1 HSP90AB1 HSPA12A HSPA5 HSPA8 HSPA9 HSPD1 IGF2BP1 IGF2BP2 IGF2BP3 IGFBP5 ILF2 ILF3 INA IQSEC1 ISL1 ISL2 JUP KALRN KHDRBS1 KIDINS220 KIF2A KLF16 KLHDC10 KPNA3 KPNB1 KRT1 KRT10 KRT14 KRT16 KRT17 KRT2 KRT31 KRT5 KRT6B KRT8 KRT85 KRT86 KRT9 KRTAP2-1 LDB1 LDHB LIG3 LRRC47 LRRC59 LSAMP LSM8 LUC7L2 LUC7L3 MACF1 MAP1A MAP1B MAP2 MAP3K7 MAP4 MAP6 MAP7 MAP7D1 MAPRE2 MARCKS MARK1 MARK2 MARK3 MATR3 MDK MICU3 MPG MPRIP MRPL14 MRPL22 MRPL33 MRPS11 MRPS12 MYEF2 MYH10 MYH9 MYL12A MYL6 MYO1B MYO5A NACA NAT10 NAV1 NCAM1 NCKAP1 NEFH NEFL NEFM NEGR1 NES NMT1 NOL12 NONO NOP16 NPM1 NSUN5 PABPC1 PAICS PARP1 PCBP1 PCBP2 PCM1 PCMT1 PELP1 PES1 PFN1 PFN2 PGK1 PHB1 PHF5A PHF6 PIP PKM PLCD3 PLEC PLEKHA5 POM121C POTEE POTEF PPFIBP1 PPIA PPIG PPP1CC PRCC PRDX1 PRDX2 PRDX5 PRKAR2A PRKAR2B PRKRA PRMT1 PRMT5 PRP4K PRPF19 PRPF31 PRPF40A PRPF6 PRPF8 PRPH PTN PUF60 RAB1A RAB35 RAB6A RAB7A RABL6 RAI14 RBBP6 RBFA RBIS RBM17 RBM25 RBM39 RBMX RBMXL1 RFTN1 RIMS4 RPL10 RPL10A RPL11 RPL12 RPL13 RPL14 RPL15 RPL17 RPL18 RPL18A RPL19 RPL21 RPL22 RPL23 RPL23A RPL24 RPL26 RPL27 RPL27A RPL28 RPL29 RPL31 RPL32 RPL35 RPL36A RPL36AL RPL37A RPL38 RPL4 RPL6 RPL8 RPL9 RPLP0 RPLP1 RPLP2 RPS10 RPS11 RPS12 RPS13 RPS14 RPS15 RPS15A RPS16 RPS17 RPS18 RPS19 RPS2 RPS20 RPS23 RPS24 RPS25 RPS26 RPS27A RPS28 RPS29 RPS3 RPS3A RPS4X RPS4Y1 RPS5 RPS6 RPS7 RPS8 RPS9 RPSA2 RRP12 RUVBL1 SAFB SART1 SBSN SCAF1 SCYL2 SEC16A SETDB1 SF3A1 SF3A2 SF3A3 SF3B1 SF3B2 SF3B3 SF3B4 SF3B5 SF3B6 SFPQ SFRP1 SFSWAP SLC25A11 SLC25A3 SLC25A4 SLC25A5 SLC25A6 SLIT1 SLIT2 SMOC2 SNCG SNRNP200 SNRNP40 SNRPA1 SNRPB SNRPD1 SNRPF SON SPTAN1 SPTBN1 SRCIN1 SREK1 SRP14 SRP9 SRRM1 SRRM2 SRRM4 SRSF10 SRSF3 SRSF9 SSBP1 SSBP3 STMN2 STOML2 STT3B STXBP1 SUGP2 SYNCRIP SYNGAP1 SYNM SYT1 TAB2 TBC1D10B TCOF1 THRAP3 THSD7A TMA16 TMOD2 TMPO TOP1 TPM2 TRA2A TRA2B TRIM21 TRIM3 TSR1 TUBA1A TUBA1B TUBB TUBB2A TUBB2B TUBB3 TUBB4A TUFM TXN U2SURP UBA1 VAMP2 VANGL2 VASP VDAC2 VGF VIM VMA21 WBP11 WDR77 XPR1 XRCC5 XRCC6 YBX1 YTHDC1 YWHAB YWHAE YWHAG YWHAH YWHAQ YWHAZ ZC2HC1A ZCCHC17 ZFHX3 ZNF593

Column: mmc7.xlsx-SYNGAP1_wk4_1-gene
Caption: at a median FDR of 8.2e-4 (Figures 2A, 2B, S2A, S2B; Tables S5 and **S6**)  Table S6. Genoppi analysis results for the 19 IP-MS experiments that passed QC, related to Figure 2
Genes (674): ABLIM1 ACAT1 ACLY ACOT7 ACTB ACTBL2 ACTC1 ACTG1 ACTN4 ACTR1A ACTR2 ACTR3 ADD1 ADD2 AGAP1 AKAP12 ALCAM ALDOA ANK1 ANK2 ANXA2 AP2A1 AP2A2 AP2B1 AP2M1 AP3B1 AP3B2 AP3D1 AP3M1 AP3S1 ARF1 ARGLU1 ARHGDIA ARL8A ARPC1A ARPC2 ARPC3 ARPC4 ASF1A ATF7IP ATP1A3 ATP1B1 ATP2B1 ATP5F1A ATP5F1B ATP5F1C ATP5PO ATP6AP1 ATP6AP2 ATP6V0A1 ATP6V0C ATP6V0D1 ATP6V1A ATP6V1B2 ATP6V1C1 ATP6V1D ATP6V1E1 ATP6V1F ATP6V1G1 ATP6V1G2 ATP6V1H BAIAP2 BANF1 BASP1 BCLAF1 BRSK1 BTBD1 BTBD2 C12orf57 CACNA2D1 CACNA2D2 CALM1 CALML5 CALR CAMK2B CAMK2D CAMK2G CAMKV CAND1 CANX CAPZA1 CAPZA2 CAPZB CASK CASP14 CCT2 CCT3 CCT4 CCT5 CCT6A CCT7 CCT8 CD59 CDC42 CDC5L CDH2 CDK11B CENPV CEP170 CFL1 CHD4 CHERP CHMP1A CHMP2A CHMP3 CHMP4B CHTOP CKAP4 CKB CLASP1 CLASP2 CLTC CMAS CNTFR CNTN1 CNTNAP1 CORO1C CORO2A CORO2B COTL1 CRABP1 CRBN CRIP2 CRMP1 CS CTNNA1 CTNNA2 CTNNB1 CTNND1 CTNND2 CTSD CTTN CYFIP2 CYLD DAPK1 DBN1 DCD DCHS1 DCLK1 DCLK2 DCX DDX23 DDX3X DDX41 DDX56 DHX15 DHX9 DLAT DNAJC9 DNM3 DPYSL2 DPYSL3 DPYSL4 DPYSL5 DSP DSTN DYNC1H1 DYNC1I2 DYNC1LI1 DYNLL2 DYNLT1 ECHS1 EDIL3 EEF1A1 EEF1G EEF2 EFHD2 EFTUD2 EHD1 EIF2S1 EIF2S3 EIF4A3 EIF5A ELAVL2 ELAVL3 ELAVL4 ELOB ELOC ELOF1 EMD ENAH ENO1 ENO2 EPB41 EPB41L3 EPB41L5 EPHA5 ERC1 ERH ERLIN1 ERLIN2 ESD FABP5 FARP1 FASN FGF13 FLG2 FLII FLOT1 FLOT2 FMNL2 FMR1 FSCN1 FTSJ3 FXR1 FXR2 FYN G3BP2 GABARAPL2 GAP43 GAPDH GDI1 GDI2 GFRA1 GFRA2 GGA3 GNA11 GNAI1 GNAI2 GNAI3 GNAO1 GNAQ GNAS GNAZ GNB1 GNB2 GNG2 GNL2 GNL3 GOLGA3 GPC2 GPHN GPRIN1 GRB2 GRIP1 GRN GSTP1 GTF2B GTPBP4 H1-0 H1-10 H1-2 H1-3 H1-5 H2AC25 H2AX H2AZ1 H2BC15 H4C1 HACD3 HK1 HNRNPA0 HNRNPA1 HNRNPA2B1 HNRNPA3 HNRNPC HNRNPD HNRNPDL HNRNPF HNRNPH1 HNRNPH2 HNRNPH3 HNRNPK HNRNPL HNRNPM HNRNPR HNRNPU HP1BP3 HSBP1 HSD17B10 HSP90AA1 HSP90AB1 HSP90B1 HSPA12A HSPA4 HSPA5 HSPA8 HSPA9 HSPB1 HSPD1 HSPE1-MOB4 IDH1 IGF2BP1 IGF2BP2 IGF2BP3 IGFBP5 IGLL5 IGLON5 ILF2 ILF3 INA ISL1 ISL2 JUP KALRN KHDRBS1 KHDRBS3 KIDINS220 KIF2A KIF5C KIRREL3 KPNB1 KPRP KRAS KRT1 KRT10 KRT13 KRT14 KRT16 KRT17 KRT18 KRT2 KRT4 KRT5 KRT6B KRT72 KRT77 KRT8 KRT9 L1CAM LDB1 LDHA LDHB LIN7C LRRC59 LRRFIP2 LSAMP LUC7L2 LY6H MACF1 MAP1A MAP1B MAP1LC3B MAP2 MAP4 MAP6 MAP7 MAP7D1 MAPRE2 MAPRE3 MAPT MARCKS MARK1 MARK2 MATR3 MCTS1 MDGA1 MDH2 MDK MGST3 MPG MPRIP MRPL14 MRPL15 MRPL16 MRPL22 MRPL33 MRPS11 MRPS12 MTCL3 MTX2 MYH10 MYH11 MYH14 MYH9 MYL12B MYL6 MYO18A MYO1B MYO1C MYO5A NAV1 NCAM1 NCOA5 NEFL NEFM NEGR1 NES NIPSNAP1 NME1-NME2 NMT1 NONO NOP16 NSF NTM NTRK2 NUCLEOLIN OXCT1 PABPC1 PABPC4 PAFAH1B3 PAICS PALM PARK7 PARP1 PCBP1 PCBP2 PCDHA7 PCDHB15 PCDHGB2 PCM1 PCMT1 PDHB PELP1 PES1 PFKM PFN1 PFN2 PGAM1 PGD PGK1 PHB1 PHB2 PHF6 PIP4P1 PKM PLCB4 PLCD3 PLD3 PLEC PLEKHA5 PLEKHO1 PLPPR3 PLXNA4 POM121 POTEF PPFIBP1 PPIA PPIG PPP1CA PPP1CB PPP1CC PPP1R9B PPP2CA PPP2R1A PPP2R2A PRCC PRDX1 PRDX2 PRDX3 PRDX5 PRKAR2A PRKAR2B PRKRA PRMT1 PRMT5 PRP4K PRPF19 PRPF40A PRPF6 PRPF8 PRPH PRSS1 PSD PSMC4 PSMD12 PTN PUF60 RAB10 RAB14 RAB1A RAB2A RAB35 RAB4B RAB6B RAB7A RABL6 RAC1 RAI14 RALA RAN RAP1GDS1 RBBP6 RBBP7 RBFA RBM17 RBM25 RBM39 RBMX RFTN1 RHOA RHOC RPL10 RPL10A RPL11 RPL12 RPL13 RPL17 RPL18 RPL21 RPL22 RPL23 RPL23A RPL24 RPL26 RPL27A RPL28 RPL29 RPL31 RPL32 RPL35 RPL36A RPL37A RPL38 RPL4 RPL6 RPL7A RPL8 RPL9 RPLP0 RPLP1 RPLP2 RPS10 RPS11 RPS12 RPS13 RPS14 RPS15 RPS15A RPS16 RPS17 RPS18 RPS19 RPS2 RPS20 RPS23 RPS24 RPS25 RPS26 RPS27A RPS28 RPS29 RPS3 RPS3A RPS4X RPS4Y1 RPS5 RPS6 RPS7 RPS8 RPS9 RPSA2 RRP12 RTN4 RUFY3 RUVBL1 RUVBL2 S100A11 S100A8 S100A9 SAFB SAFB2 SART1 SBSN SCAF1 SCYL2 SDCBP SEC16A SEC24C SETDB1 SF3A1 SF3A3 SF3B1 SF3B2 SF3B3 SF3B6 SFPQ SFRP1 SFXN3 SLC25A11 SLC25A13 SLC25A3 SLC25A4 SLC25A5 SLC25A6 SLIT1 SLX9 SNCG SNRNP200 SNRNP40 SNRPA1 SNRPB SNRPD1 SON SPECC1L SPTAN1 SPTBN1 SPTBN2 SRCIN1 SREK1 SRP14 SRP9 SRRM1 SRRM2 SRSF10 SSBP1 SSBP3 SSBP4 ST13 STOM STOML2 STXBP1 SYN2 SYNCRIP SYNGAP1 SYNM SYT1 SYT11 SYT4 TAB1 TAB2 TAGLN2 TAGLN3 TANC2 TARDBP TBC1D10B TCOF1 TEX10 TFAM THSD7A THY1 TMA16 TMOD2 TMPO TMSB4X TOP1 TPI1 TPM1 TPM2 TPM3 TRA2B TRIM2 TRIM21 TRIM3 TSR1 TUBA1A TUBA4A TUBB TUBB2A TUBB2B TUBB3 TUBB4A TUBB4B TUFM TXN U2SURP UBA1 UCHL1 VANGL2 VASP VAT1 VCP VDAC1 VDAC2 VDAC3 VGF VIM WBP11 WDR1 WDR47 WDR77 XPR1 XRCC5 XRCC6 YWHAB YWHAE YWHAG YWHAH YWHAQ YWHAZ ZC2HC1A ZCCHC17 ZFHX3 ZNF593

Column: mmc7.xlsx-SYNGAP1_wk4_2-gene
Caption: at a median FDR of 8.2e-4 (Figures 2A, 2B, S2A, S2B; Tables S5 and **S6**)  Table S6. Genoppi analysis results for the 19 IP-MS experiments that passed QC, related to Figure 2
Genes (861): ABI1 ABI2 ABLIM1 ABTB3 ACAT2 ACLY ACOT7 ACTA1 ACTB ACTG1 ACTL6B ACTN4 ACTR1A ACTR2 ACTR3 ADD1 ADD2 ADGRL2 AGAP1 AGAP3 AGK AGTPBP1 AKAP12 AKAP17A AKAP9 ALB ALCAM ALDOA ANK2 ANK3 ANXA2 AP2A1 AP2A2 AP2B1 AP2M1 AP2S1 AP3B1 AP3B2 AP3D1 AP3M1 AP3S1 AP3S2 APC2 ARF1 ARGLU1 ARHGAP21 ARHGAP39 ARL14EP ARL6IP4 ARL8B ARPC1A ARPC3 ARPC4 ARVCF ASTN1 ATAT1 ATF7IP ATP1A3 ATP1A4 ATP2B1 ATP5F1A ATP5F1B ATP5F1C ATP5F1D ATP5MF ATP5PO ATP6AP1 ATP6V0A1 ATP6V0D1 ATP6V1A ATP6V1B2 ATP6V1C1 ATP6V1D ATP6V1E1 ATP6V1F ATP6V1G1 ATP6V1G2 ATP6V1H ATXN2L BAIAP2 BANF1 BASP1 BCAS2 BCLAF1 BRK1 BRSK1 BTBD1 BTBD2 C2CD2L CACNA2D1 CACNA2D2 CALM1 CAMK2B CAMK2D CAMKV CAMSAP3 CAND1 CAPRIN1 CAPZA1 CAPZA2 CAPZB CARMIL2 CASK CCDC124 CCT2 CCT3 CCT4 CCT5 CCT6A CCT7 CCT8 CD59 CDC42 CDC5L CDH2 CDK11B CDK12 CENPV CEP170 CFL1 CHD4 CHD5 CHERP CHMP1A CHMP2A CHMP3 CHMP4B CHTOP CKAP4 CKAP5 CKB CLASP1 CLASP2 CLIP2 CLK1 CLTA CLTB CLTC CMAS CNKSR2 CNTN1 CNTNAP1 CORO1C CORO2A CORO2B COTL1 CRABP1 CRBN CRIP2 CRMP1 CS CSNK1G1 CSNK1G2 CSNK2A1 CTNNA2 CTNNB1 CTNND1 CTNND2 CTSD CYFIP2 CYLD CYTH2 DAPK1 DARS1 DBN1 DCAF7 DCD DCHS1 DCLK1 DCX DDB1 DDX17 DDX18 DDX23 DDX39B DDX3X DDX41 DDX56 DGKI DHX15 DHX29 DHX30 DHX9 DLAT DLD DLG4 DLG5 DNAJC6 DNAJC9 DPY30 DPYSL2 DPYSL3 DPYSL5 DSP DST DYNC1H1 DYNLL1 DYNLL2 DYNLRB1 DYRK1A DYRK1B EDC4 EDIL3 EEF1A2 EEF1G EEF2 EFHD2 EFTUD2 EIF1AX EIF2S1 EIF2S3 EIF4A2 EIF4A3 ELAVL1 ELAVL2 ELAVL3 ELAVL4 ELOB EMD ENAH ENO1 ENO2 EPB41 EPB41L1 EPB41L3 EPB41L4B EPB41L5 EPHA4 EPHA5 EPN2 EPRS1 ERC1 ERC2 ERH ERLIN2 EVL FAAP100 FABP5 FAM76B FARP1 FASN FAU FBLL1 FBXO41 FGF13 FLG2 FLII FLOT1 FLOT2 FMNL2 FMR1 FRAS1 FRG1 FSCN1 FTSJ3 FXR1 FXR2 FYN FYTTD1 G3BP2 GABARAPL2 GANAB GAP43 GAPDH GAREM2 GDI1 GDI2 GFRA1 GFRA2 GGA3 GNAI1 GNAI2 GNAI3 GNAO1 GNAS GNB1 GNB2 GNL2 GNL3 GOLGA3 GPATCH1 GPATCH8 GPC2 GPHN GPRIN1 GRB2 GRIP1 GSK3B GSTP1 GTF2B GTPBP4 GYG1 GYS1 H1-0 H1-10 H1-2 H1-3 H1-4 H1-5 H2AC4 H2AC7 H2AX H2AZ1 H2BC15 H3-3A H4C1 HDAC2 HK1 HLA-C HNRNPA0 HNRNPA1 HNRNPA2B1 HNRNPA3 HNRNPC HNRNPD HNRNPDL HNRNPF HNRNPH1 HNRNPH2 HNRNPH3 HNRNPK HNRNPL HNRNPM HNRNPR HNRNPU HNRNPUL2 HP1BP3 HSBP1 HSD17B10 HSP90AA1 HSP90AB1 HSP90B1 HSPA12A HSPA4 HSPA5 HSPA8 HSPA9 HSPD1 HSPE1 HSPH1 IDH1 IDH2 IGF2BP1 IGF2BP2 IGF2BP3 IGFBP5 ILF2 ILF3 IMPDH2 INA IQSEC1 ISL1 ISL2 IST1 ITM2C JUP KALRN KARS1 KHDRBS1 KHDRBS2 KIAA1217 KIDINS220 KIF21B KIF2A KIF5C KIRREL3 KPNA3 KPNA6 KPNB1 KPRP KRAS KRT8 L1CAM LACTB LAMTOR1 LAMTOR3 LARP1 LAS1L LDB1 LDHA LDHB LEMD2 LIG3 LLGL1 LLPH LRRC47 LRRC59 LRRFIP2 LSAMP LSM12 LUC7L LUC7L2 LUC7L3 LY6H LZTS1 MACF1 MACROH2A1 MAGOHB MAP1A MAP1B MAP1LC3A MAP1LC3B MAP2 MAP3K7 MAP4 MAP4K4 MAP6 MAP7 MAP7D1 MAPRE1 MAPRE2 MARCKS MARK1 MARK2 MARK3 MATR3 MCF2L2 MDH2 MDK MECP2 MICU1 MICU3 MPG MPRIP MRPL14 MRPL15 MRPL16 MRPL33 MRPL40 MRPL48 MRPS11 MRPS12 MRPS7 MSANTD4 MTCL3 MTFR1L MYEF2 MYH10 MYH9 MYL12A MYL6 MYL6B MYO18A MYO1B MYO5A NAT10 NAV1 NAV3 NCAM1 NCKAP1 NCOA5 NCOA7 NEFH NEFL NEFM NES NHSL3 NIFK NMT1 NOL12 NOL6 NOL9 NONO NOP16 NPM1 NRP1 NSD2 NSF NSUN4 NTM NTRK2 NUCLEOLIN NUFIP2 NUP153 OSBPL6 P2RX3 PABPC1 PABPC4 PAFAH1B2 PAFAH1B3 PAG1 PAICS PAK1IP1 PAK5 PALM PARK7 PARP1 PCBP1 PCBP2 PCDH18 PCDH8 PCDHA12 PCDHA4 PCDHB14 PCDHB15 PCDHB2 PCDHGB4 PCDHGB6 PCLO PCM1 PCMT1 PDHA1 PDHB PDIA3 PDZD11 PELP1 PES1 PFN1 PFN2 PGAM1 PGAM5 PGD PGK1 PGM2L1 PHB1 PHB2 PHF6 PHLDB1 PIP4K2A PKM PKP4 PLCB4 PLCD3 PLCXD2 PLD3 PLEC PLEKHA5 PLEKHA6 PLEKHO1 PLPPR3 PLXNA4 PNMA1 PNN POM121C POTEF PPFIA1 PPFIA2 PPFIA3 PPFIBP1 PPIA PPIG PPP1CB PPP1CC PPP1R12A PPP1R9B PPP2R1A PPP2R2A PRCC PRDX1 PRDX2 PRDX3 PRDX5 PRICKLE2 PRKACB PRKAR2A PRKAR2B PRKDC PRKRA PRMT1 PRMT5 PRP4K PRPF19 PRPF3 PRPF31 PRPF4 PRPF6 PRPF8 PRPH PRRC2A PSD PSD2 PSIP1 PTN PTPRD PTPRS PUF60 PUM1 PYGB RAB10 RAB11FIP2 RAB14 RAB1A RAB2A RAB3A RAB3B RAB5B RAB5C RAB6B RAB7A RABL6 RAC1 RAD23A RAI14 RALA RALY RAN RAP1A RAPGEF4 RASAL2 RBBP6 RBFA RBM14 RBM17 RBM25 RBM39 RBMX RFTN1 RHOB RHOC RIMS2 RIMS4 RPA1 RPA2 RPL10 RPL10A RPL11 RPL12 RPL13 RPL13A RPL14 RPL15 RPL17 RPL18 RPL18A RPL19 RPL21 RPL22 RPL23 RPL23A RPL24 RPL26 RPL27A RPL28 RPL29 RPL3 RPL30 RPL31 RPL32 RPL35 RPL36 RPL36A RPL37A RPL38 RPL4 RPL5 RPL6 RPL7 RPL7A RPL7L1 RPL8 RPL9 RPLP0 RPLP1 RPLP2 RPS10 RPS11 RPS12 RPS13 RPS14 RPS15 RPS15A RPS16 RPS17 RPS18 RPS19 RPS2 RPS20 RPS23 RPS24 RPS25 RPS26 RPS27A RPS27L RPS28 RPS29 RPS3 RPS3A RPS4X RPS4Y1 RPS5 RPS6 RPS7 RPS8 RPS9 RPSA RRP12 RSBN1 RSPO2 RTCB RTN1 RTN4 RUFY3 RUVBL1 RUVBL2 S100A8 SAFB SART1 SCAF1 SCRN1 SCYL2 SDCBP SEC13 SEC16A SEC23A SEC24C SELENOH SEMA4C SENP3 SETDB1 SF3A2 SF3A3 SF3B1 SF3B2 SF3B3 SF3B6 SFRP1 SFSWAP SGPL1 SKP1 SLC25A1 SLC25A11 SLC25A13 SLC25A22 SLC25A3 SLC25A4 SLC25A5 SLC25A6 SLC4A8 SLIT1 SLIT2 SLX9 SMNDC1 SMOC2 SMU1 SNAP91 SNCG SNRNP200 SNRNP40 SNRPA1 SNRPB SNRPD2 SNRPD3 SNU13 SON SPATA2 SPECC1L SPTAN1 SPTBN1 SPTBN2 SRCIN1 SREK1 SRP14 SRP9 SRPK2 SRRM1 SRRM2 SRRM4 SRSF11 SRSF3 SRSF7 SSBP1 SSBP3 SSBP4 ST13 STAU2 STMN1 STT3B STXBP1 SUN2 SYN2 SYNCRIP SYNGAP1 SYNM SYT1 SYT11 TAB1 TAB2 TAF2 TANC2 TBC1D10B TBC1D24 TCOF1 TCP1 TENM1 TEX10 TFAM TFE3 THRAP3 THSD7A TMA16 TMOD2 TMPO TMSB10 TNIK TOP1 TOP2B TPI1 TPM1 TPM3 TRA2A TRA2B TRAF7 TRIM2 TRIM21 TRIM3 TRIM46 TRIO TRIOBP TRMT10C TSR1 TUBA1A TUBA1B TUBB TUBB2A TUBB2B TUBB3 TUBB4A TUBB6 TUFM TXN U2SURP UBA1 UBQLN2 UCHL1 UPF1 UPF2 UTP3 VAMP2 VANGL2 VASP VAT1 VCP VDAC1 VDAC2 VGF VIM VPS4A VTA1 WASF1 WASF3 WBP11 WDR18 WDR47 XPR1 XRCC1 XRCC5 XRCC6 YBX1 YWHAB YWHAE YWHAG YWHAH YWHAQ YWHAZ ZBTB10 ZC2HC1A ZCCHC17 ZCCHC3 ZFHX3 ZNF593 ZNF787
